Paper: PMC12820306
Source: Rummagene, which extracts columns of genes from supplementary tables. Genes are given as human symbols even where the study used another organism, and not in the table's order.

Column: 41598_2025_32262_MOESM1_ESM.pdf-47-ID
Genes (22): SIK1, AKT1, MTOR, CEACAM6, BRMS1, MCL1, ZNF304, CRYBA1, PDK4, NOTCH1, MYBBP1A, PIK3CA, DAPK2, E2F1, PTRH2, CEACAM5, CHEK2, PTK2, NTRK2, BCL2, ITGB1, ITGA5

Column: 41598_2025_32262_MOESM1_ESM.pdf-48-SNAI2
Genes (23): LTA, RSAD2, CFB, ANKRD13C, DDIT3, TSC2, EIF2AK2, CAV1, STK11, CCL5, BMF, IKBKG, HLA-DMA, IL15, SRC, MX1, NOS2, MAP3K7, TLE1, CCL20, MMP2, TFDP1, CD44

Column: 41598_2025_32262_MOESM1_ESM.pdf-49-NFKB1
Genes (23): IRF1, VCAM1, LRPAP1, VCAN, CXCL10, ITGAV, BCL2L11, POSTN, FSTL1, PF4, FGFR1, COL5A2, IRF7, LPL, VEGFA, STAT2, CCND2, TNFRSF21, STAT1, THBD, STC1, CX3CL1, ALDH3A1

Column: 41598_2025_32262_MOESM1_ESM.pdf-50-SERPINA5
Genes (19): VAV2, LUM, APP, COL3A1, TIMP1, JAG2, SPP1, PDGFA, SLCO2A1, CXCL6, OLR1, PRG2, S100A4, APOH, NRP1, JAG1, PGLYRP1, MSX1, KCNJ8

Column: 41598_2025_32262_MOESM1_ESM.pdf-51-To
Genes (17): VEGFA, PTRH2, LPL, PTK2, DAPK2, TLE1, NTRK2, NOTCH1, TFDP1, HLA-DMA, SNAI2, BRMS1, CCL20, ITGB1, CX3CL1, ITGA5, STC1

Column: 41598_2025_32262_MOESM1_ESM.pdf-52-CX3CL1
Genes (17): STC1, POSTN, BCL2, COL3A1, SERPINA5, COL5A2, PTRH2, ZNF304, PTK2, TIMP1, LPL, NOTCH1, ITGAV, ITGB1, SPP1, SNAI2, NTRK2

Column: 41598_2025_32262_MOESM1_ESM.pdf-53-SNAI2
Genes (16): COL5A2, HLA-DMA, CCL20, ITGAV, CX3CL1, VEGFA, MSX1, SNAI2, SPP1, COL3A1, TIMP1, POSTN, STC1, TFDP1, SERPINA5, TLE1

Column: 41598_2025_32262_MOESM1_ESM.pdf-54-SERPINA5
Genes (13): BCL2, MSX1, COL3A1, LPL, SPP1, CCL20, VEGFA, HLA-DMA, PTRH2, CX3CL1, TIMP1, SNAI2, ZNF304

Column: 41598_2025_32262_MOESM1_ESM.pdf-55-PTRH2
Genes (5): SNAI2, ZNF304, PTRH2, PTK2, BCL2

Column: 41598_2025_32262_MOESM1_ESM.pdf-55-STC1
Genes (16): SPP1, LPL, ITGAV, VEGFA, SERPINA5, TIMP1, SNAI2, HLA-DMA, STC1, POSTN, COL5A2, BCL2, PTK2, CCL20, COL3A1, TLE1

Column: 41598_2025_32262_MOESM1_ESM.pdf-56-SPP1
Genes (14): TIMP1, SPP1, COL5A2, SERPINA5, CX3CL1, LPL, STC1, COL3A1, POSTN, ITGAV, TLE1, HLA-DMA, MSX1, VEGFA

Column: 41598_2025_32262_MOESM1_ESM.pdf-57-CCL20
Genes (5): CX3CL1, HLA-DMA, POSTN, CCL20, STC1

Column: 41598_2025_32262_MOESM1_ESM.pdf-57-SPP1
Genes (12): MSX1, CX3CL1, TIMP1, VEGFA, COL5A2, COL3A1, LPL, STC1, SPP1, SERPINA5, POSTN, ITGAV

Column: 41598_2025_32262_MOESM1_ESM.pdf-58-STC1
Genes (7): COL5A2, SERPINA5, COL3A1, LPL, STC1, ITGAV, VEGFA

Column: 41598_2025_32262_MOESM1_ESM.pdf-58-COL3A1
Genes (7): SPP1, COL3A1, MSX1, COL5A2, ITGAV, SERPINA5, TIMP1

Column: 41598_2025_32262_MOESM1_ESM.pdf-194-ID
Genes (22): SULF1, PLPP4, SPP1, PLOD2, TNFAIP6, ADAM12, COL5A2, COL1A2, GREM1, SPHK1, CTHRC1, INHBA, VCAN, COL1A1, ADAMTS12, LOXL2, COL11A1, SFRP2, COL3A1, COL5A1, THBS2, POSTN

Column: 41598_2025_32262_MOESM1_ESM.pdf-195-FAP
Genes (23): CEP55, CCN4, LOX, OLFML2B, MXRA5, TWIST1, FNDC1, COL12A1, GPC6, SLC2A1, HTRA3, DIO2, SELENBP1, DLGAP5, ANLN, THY1, LRRC15, PLAU, SPOCK1, CYP4B1, KLF15, TMEM158, ITGA11

Column: 41598_2025_32262_MOESM1_ESM.pdf-196-KCND2
Genes (23): PEBP4, TOP2A, KIF2C, MMP11, STC1, CILP, IGFBP3, NEK2, KIF4A, MELK, COL6A3, CCNB1, MMP12, DUOX1, BIRC5, ADH1B, CDKN3, CPXM1, EGLN3, TPX2, MYBL2, RRM2, CDC20

Column: 41598_2025_32262_MOESM1_ESM.pdf-197-CACNA2D2
Genes (23): GJB2, CXCL8, VEPH1, INMT, C16orf89, FOXM1, TGFBI, CLIC5, HLF, EXO1, MMP9, EPYC, DUOXA1, SUSD2, STEAP1, COXFA4L3, PLA2G1B, CTSK, C1orf116, CDCA8, UBE2C, ADAMTS8, ISLR

Column: 41598_2025_32262_MOESM1_ESM.pdf-198-ZNF385B
Genes (23): SFTPC, LRRK2, HSD17B6, SOSTDC1, PGC, PRG4, ATP13A4, SLC22A3, TSPAN7, CLDN18, WIF1, AGER, CDC45, FOLR1, ANGPTL4, MFAP5, SCGB3A2, ADGRF5, VSIG2, MAMDC2, SACK1A, AQP4, COL10A1

Column: 41598_2025_32262_MOESM1_ESM.pdf-199-SRPX2
Genes (22): ABCA3, MS4A15, TMPRSS2, C7, LYPD1, RAP1GAP, IBSP, CLU, MMP1, CHIA, SLC26A9, SFTPB, GALNT14, GGTLC1, FOXA2, SCTR, CHRDL1, GKN2, SFTPD, TNNC1, CPB2, LAMP3

Column: 41598_2025_32262_MOESM1_ESM.pdf-200-GJB1
Genes (23): AQP3, SFTA2, TMPRSS11E, PIGR, NAPSA, CDA, APOH, C4BPA, GPR87, IRX2, SLC22A31, S100A9, LYPD3, AADAC, AGR3, SLPI, CYP24A1, TNNT1, CCL20, MMP13, SCGB3A1, UCHL1, KRT6A

Column: 41598_2025_32262_MOESM1_ESM.pdf-201-AQP5
Genes (5): FOSB, CRABP2, SCGB1A1, BPIFA1, PAEP

Column: 41598_2025_32262_MOESM1_ESM.pdf-202-ID
Genes (21): CHRDL1, SACK1A, SLC2A1, KIF4A, LOXL2, NEK2, CDC20, PLOD2, FOXM1, CDKN3, KRT6A, CCNB1, ADGRF5, CEP55, TPX2, DLGAP5, ANLN, CYP4B1, EXO1, RRM2, LYPD3

Column: 41598_2025_32262_MOESM1_ESM.pdf-203-TMPRSS2
Genes (23): NAPSA, UBE2C, BIRC5, C4BPA, CACNA2D2, SFTPB, INMT, MYBL2, KIF2C, MELK, CDC45, HLF, GGTLC1, SUSD2, GJB2, SPHK1, ATP13A4, EGLN3, SPOCK1, CDCA8, ADH1B, ADAMTS8, GPR87

Column: 41598_2025_32262_MOESM1_ESM.pdf-204-IRX2
Genes (23): STC1, SFTPC, MS4A15, C16orf89, SELENBP1, GALNT14, TSPAN7, TMPRSS11E, KLF15, PRG4, MAMDC2, TNNT1, SCGB3A1, HSD17B6, TOP2A, ABCA3, TNFAIP6, AGER, COL11A1, C7, CCL20, CDA, ANGPTL4

Column: 41598_2025_32262_MOESM1_ESM.pdf-205-CLIC5
Genes (23): PLPP4, AQP4, STEAP1, LOX, TWIST1, LRRK2, CTHRC1, IGFBP3, LYPD1, TMEM158, GPC6, COXFA4L3, CLDN18, WIF1, RAP1GAP, COL5A2, POSTN, PEBP4, SFTPD, S100A9, GREM1, SCTR, AQP3

Column: 41598_2025_32262_MOESM1_ESM.pdf-206-PLAU
Genes (23): CYP24A1, PGC, VSIG2, SCGB3A2, COL1A2, COL5A1, SULF1, TGFBI, DUOX1, ADAMTS12, ADAM12, THBS2, MMP1, AQP5, LAMP3, CPXM1, C1orf116, MFAP5, THY1, SLC26A9, SPP1, COL1A1, PLA2G1B

Column: 41598_2025_32262_MOESM1_ESM.pdf-207-SLC22A31
Genes (23): TNNC1, FNDC1, DUOXA1, SRPX2, HTRA3, MMP12, MXRA5, FOXA2, ZNF385B, CXCL8, FOLR1, SFRP2, COL3A1, PIGR, ITGA11, SLC22A3, SCGB1A1, FOSB, MMP11, COL12A1, UCHL1, INHBA, CHIA

Column: 41598_2025_32262_MOESM1_ESM.pdf-208-CPB2
Genes (23): OLFML2B, KCND2, SOSTDC1, AGR3, FAP, ISLR, CILP, LRRC15, DIO2, GKN2, GJB1, SFTA2, VCAN, MMP13, CCN4, AADAC, IBSP, EPYC, APOH, MMP9, COL6A3, VEPH1, BPIFA1

Column: 41598_2025_32262_MOESM1_ESM.pdf-209-COL10A1
Genes (5): CTSK, SLPI, CRABP2, PAEP, CLU

Column: 41598_2025_32262_MOESM1_ESM.pdf-210-Symbol
Genes (23): NEK2, MELK, SACK1A, KIF2C, ADGRF5, FOXM1, BIRC5, EGLN3, LOXL2, CCNB1, EXO1, CYP4B1, PLOD2, CDC20, CHRDL1, KRT6A, KIF4A, LYPD3, DLGAP5, CEP55, CDKN3, CACNA2D2, ANLN

Column: 41598_2025_32262_MOESM1_ESM.pdf-212-Symbol
Genes (22): FOXM1, CHRDL1, CEP55, DLGAP5, CDKN3, PLOD2, ANLN, NEK2, CCNB1, LOXL2, MELK, CACNA2D2, CYP4B1, EGLN3, KRT6A, CDC20, SACK1A, KIF2C, EXO1, BIRC5, KIF4A, LYPD3
